Paper: PMC11535250
Gene lists read by software from the paper's tables and supplementary files (Rummagene). Names were converted to human gene symbols, whatever the organism studied; row order is not kept.

Column: 41598_2024_77969_MOESM2_ESM.pdf-3-Sample_Name
Genes (8): MX1 BST2 ISG15 IFI35 IFIT3 RSAD2 IFITM1 IFIT1
